Paper: PMC8801944
Source: Rummagene, which extracts columns of genes from supplementary tables. Genes are given as human symbols even where the study used another organism, and not in the table's order.

Column: Table_4.xlsx-CD8_effector_T_cells-gene_id
Caption: DEGs per cell cluster of T-cells in cABMR and control groups is shown in **Supplementary Table 4**  DEGs in each T cell subsets from cABMR and control subjects shown in heatmap. Abbreviations were as follows: pct.1, the percentage of cells where the gene is detected in the first group (cABMR patients); pct.2, the percentage of cells where the gene is detected in the second group (control subject); avg logFC, log fold-change of the average expression between the two groups, positive values indicate that the gene is more highly expressed in the first group  Click here for additional data file
Genes (29): NFKBIZ, CXCL8, CCL4L2, RGS2, S100A9, ZBTB1, ZFP36, CXCR4, IL7R, SOD2, PMAIP1, DUSP2, IL1B, RPL26, TGFB1, DUSP10, TNFAIP3, JUN, IFNG, GZMB, CD2, FOS, PTGS2, NFKBIA, ICAM3, MT-ND6, CD69, S100A8, PRDX1

Column: Table_4.xlsx-CD8_MAIT-gene_id
Genes (35): MT-ND6, CD244, CCL4L2, TUBA1B, CD247, CD27, JUND, RPS15A, PMAIP1, SEL1L, UBB, IL23R, ZFP36, TGFB1, HBA1, CD226, DUSP10, NR4A2, NFKBIZ, CCL3L1, CXCR4, NFKBIA, FOSB, FOS, HBA2, CD7, TNFAIP3, CD69, HLA-B, JUN, DUSP2, JUNB, DUSP1, CXCL8, S100A9

Column: Table_4.xlsx-γδT_cells-gene_id
Genes (32): CD8A, NCOR2, UBB, CD2, CCL4L2, PRELID1, GZMB, FOS, ZBTB1, MCL1, ILK, CXCR4, TNFAIP3, CXCL8, PTGS2, PPP1R15A, MT-ND6, NFKBIA, ZFP36, CD84, NFKBIZ, ICAM2, S100A8, HBB, HBA2, IL16, JUN, DUSP10, S100A9, DUSP1, SELL, PMAIP1

Column: Table_9.xlsx-Naive_B_cells-gene_id
Caption: in each cluster of B-cells in the cABMR and control groups are shown in **Supplementary Table 9**  DEGs in each B cell subsets from cABMR and control subjects shown in heatmap  Click here for additional data file
Genes (29): PCBP1, NFKBIA, HLA-DQA2, NFKBIZ, FOS, CD83, RPS26, KLF2, RPS23, ZFP36, BCL2A1, ZBTB1, HLA-DQB1, S100A8, PAXBP1, GPR183, IRF1, CXCR4, RPL30, TNFAIP3, CD69, MT-ND6, CXCL8, S100A9, RIPK2, BCAS2, RGS2, LY9, NCOR2

Column: Table_9.xlsx-Plasma_cells-gene_id
Genes (24): CXCR4, FOS, RPL30, PRDX1, CD86, RPS23, RPS26, S100A9, ZFP36, NFKBIA, FCGR3B, TNFAIP3, NAMPT, MT-ND6, ICAM3, CD83, AIM2, CD69, S100A8, PPP1R15A, MYC, SOD2, HLA-DQA2, CXCL8
